Gene lists read by software from the paper's tables and supplementary files (Rummagene). Names were converted to human gene symbols, whatever the organism studied; row order is not kept.

Genes (11): BBS9, C12orf57, C2, C3, C4A, C5, C6, C7, C9, PLAC8, SUPT20H
Column: pone.0101607.s008.xlsx-Sheet1-Unnamed_0; pone.0101607.s007.xlsx-Sheet1-Unnamed_0; pone.0101607.s006.xlsx-Sheet1-Unnamed_0
Caption: in the CNV breakpoint dataset and 47–78 G-quadruplexes in the control datasets (Figure 3; **Table S5**)  G-quadruplex consensus sequences (G3+N1–7G3+N1–7G3+N1–7G3+) in the CNV breakpoint region dataset (B) and control datasets (C1-C20). The number of sequences with at least one G-quadruplex and the number of G-quadruplexes per dataset are listed.(XLSX)  Click here for additional data file

Paper: PMC4090240
